Source: Rummagene, which extracts columns of genes from supplementary tables. Genes are given as human symbols even where the study used another organism, and not in the table's order.

Genes (7): ELN, FN1, HMCN1, NPIPB15, PNPLA1, SRPX, TMEM18
Column: jid2013196a.nxml--Unnamed_2

Paper: PMC3806248
